Source: Rummagene, which extracts columns of genes from supplementary tables. Genes are given as human symbols even where the study used another organism, and not in the table's order.

Genes (949): ZNF345, DSTYK, DAZAP1, ZNF223, RPS7, ZNF837, ALKBH8, KCNC3, ZNF571, KCTD21, KAT2A, EXO1, ELOC, EIF3CL, TLN1, SYNJ2BP-COX16, ZSCAN22, RPS21, NDUFS7, KPNA1, ZNF782, ITCH, DOCK4, LPXN, ZSCAN20, TMEM250, ZNF354B, NDRG3, HDGF, CCDC22, PAK2, TIAL1, M6PR, CASTOR2, CYB5D1, FYCO1, ZNF227, PHLPP1, ZNF45, RPS23, TPGS1, CD70, DYNC1H1, CFDP1, MRPL50, UBE2N, BOD1, PURG, PDCD2, CDK5, KIF3C, MRPL24, ARL6, SERBP1, LIG1, RDH14, ZNF146, LGMN, THYN1, HSPE1, TUBGCP3, KBTBD7, RAB30, EXD3, RBL1, C12orf43, CHM, MIS12, FUNDC1, MINDY1, ACBD5, PPP2R3C, LLGL1, PFDN6, ING1, PRAF2, KRR1, RDH11, PSMD4, CCDC126, CEP162, SURF6, LEMD2, AKIRIN2, TIMM13, GALM, ELP6, SMPD3, ACTR1A, NEURL4, STK10, CNOT4, MYL6B, PRKCI, ZCCHC7, FANCG, ZNF829, MRPL33, GTF2H2, EIF5B, UBAC1, TMEM127, ZNF774, IRF3, FEM1B, RPL8, ZNF461, JTB, ZFYVE28, WASHC3, CCDC191, CBR4, ATP5PF, EIF4EBP1, KSR1, TSSC4, FSD1, RTTN, ZNF26, ZNF550, MTTP, KIF5C, RALBP1, NDUFAB1, FRA10AC1, USP48, SMUG1, LUC7L, PRMT6, IFTAP, BAG5, UBQLN4, FASTK, EXOC4, ZNF284, PSMC3, CHFR, INPP5K, KMT2B, CPSF7, RPL23A, DPM3, ENOX2, ATPAF2, ATP5MC1, RWDD1, CRTC2, ERI3, BUB1B, SMIM30, GSK3A, ATG4C, R3HCC1L, FCSK, CLPX, SENP3, MED27, APBA3, FGD6, LRTOMT, NSD3, CCDC28A, MRPS26, TUBB, ARFGAP2, TMEM11, DNM1L, ZFP1, HSPH1, TRAPPC13, GEMIN7, ATP5F1D, POFUT2, PANK4, NCLN, TBX6, IWS1, NAPB, ZNF589, NOP14, PSMD11, TMEM69, ZCCHC8, DQX1, SLC35B4, EML6, VAMP7, ZNF787, MRPL42, FTSJ1, ZMAT5, ZNF552, TRMT2A, ESPL1, BRD3, PHB1, FBF1, ZNF684, HSD11B1L, DHX33, UROS, FAM234B, HSD17B4, RAB29, HMG20A, LETM1, PDCD10, PSD, CTF1, EIF2B4, PSMD10, INTS9, ZNF551, CHAC2, ASB13, GTF3C2, DCP1A, CC2D1A, PSMA2, MCAT, BTRC, ZNF586, ANGEL2, EXOSC1, ABCC5, PCGF6, NDC1, LZIC, SEC11C, EXOC6B, FGFR1, KMT5B, ARHGAP39, HMGB1, ZNF33A, RABL2B, C1orf159, CALCOCO2, TMEM74, KMT2A, ACP6, ZC3H11A, ZNF776, TOGARAM1, VPS28, ZNF391, DNAJB5, PHF13, DCTN2, HIGD2A, ZNF419, NICN1, TMED9, CLHC1, SLC38A7, PCM1, C10orf143, JOSD2, MRPL54, PAFAH2, AIRIM, MITF, USP40, UBALD1, ARFRP1, TRAPPC3, SNX27, CCPG1, AP2M1, CHERP, ALG14, MRPS34, SLC27A4, GPANK1, PIDD1, TMEM109, GTPBP2, ZSCAN2, ZNF473, ATL3, VRK1, ZFR, CLPP, CAPG, CWC22, FAM222B, LYSMD2, FBXO46, SNAPIN, DPY19L4, ZZEF1, RPIA, STX1B, MIMS1, WWOX, MON1A, RPS13, SF3B5, PSCA, CTU1, CPAP, DHX30, PEMT, LIN37, DRG2, RANGAP1, ZNF548, WASHC4, SNX14, TACO1, FMNL2, ZNF17, ZNF337, METTL26, SNW1, DESI2, GLO1, ADCK1, TOP3A, SUCO, MPI, ANAPC2, CDC6, GPKOW, STAU1, RRP7A, TNPO2, PABPC1, CIAO2A, CLPB, THTPA, TMUB1, B3GALNT2, RNASEH2A, SF3B6, TIMM22, CREBL2, DCAF1, MUTYH, PGM2L1, ZNF224, BABAM1, KRABD3, CCAR2, DRC7, SH3BGRL2, C2CD3, TMEM214, FAM168A, ZNF175, EXOSC4, DENND1A, ABRAXAS2, TMEM138, PSMC4, ABCF2, SNX3, MEA1, UBE2D1, SETMAR, KBTBD6, ZNF286A, ZFYVE19, ZUP1, INTS14, SCAMP3, NFXL1, KIF13B, TMEM160, MED23, CLPTM1L, RBM5, INCENP, PIGU, SFSWAP, KIF20A, BRIX1, RABAC1, TFPT, LSM10, KIAA1586, ING3, IFRD2, ZNF717, ZNF883, ZNF749, MRPS25, FAM168B, ZNF547, UBL3, CORO7, ZNF569, ZNF329, SNRNP70, DPH2, SLC12A6, SUGP1, WNK3, SSR3, EI24, NUCB1, DYNC2LI1, IRF2BP1, VPS50, KBTBD4, ZNF37A, UBE2H, SNX16, SRCAP, PRIM1, ASPHD2, CPEB3, FAM120C, ADAM22, MRPL58, NCOA3, L3MBTL2, UCK1, ADAT2, NCBP3, DMAP1, IFT70A, B4GALT7, PASK, GSPT1, AP2S1, TMED5, ZNF134, HSPB6, MDH1, FASTKD1, REXO4, DTX2, COQ5, PHACTR4, ABCB8, TOP3B, COX14, SYDE1, CCP110, ZNF354A, PDIA5, MED11, SEC13, DDX55, MOCS1, NUDT12, MAF1, DYNC1I2, NT5C3A, EMC8, SAP130, C16orf86, TMEM115, SAC3D1, GGH, LARS1, ADAT1, SMIM13, MAP3K10, C4orf46, RRP1, RETSAT, GTF2H4, ST3GAL2, TBC1D31, TTC4, PNPLA6, ATXN7L2, SEL1L, NRDE2, WNK1, ARHGAP44, TXNDC12, CEP104, ZNF74, BUB3, DAAM1, ARMH3, JMJD4, AMN1, PHF23, PCID2, MRPL19, TMEM222, YWHAG, TPGS2, ZNF317, HSPA13, DUS1L, ZNF549, PPIB, RPL6, OTUD4, ZNF324, CEP170, RPP21, POM121, CLINT1, NFATC3, ABCF3, PA2G4, ETF1, DUS3L, COA3, SKIC3, ORMDL3, GFUS, BICD2, LYPD5, WDR87, MACROD1, ZC3H3, KCNN3, RPP40, RIC8B, CDC34, MZF1, ZNF624, RIDA, PDE6D, LRRC47, TMEM33, DCUN1D2, CEP57L1, ZNF570, ZNF879, ZNF805, CBLL1, WDR81, ACBD6, MIB2, ZFP14, TBC1D23, GPR108, TUFM, IFT74, DPF1, RPL15, DNM1, GOLGA3, ZNF449, PANK3, REXO2, LRWD1, BRMS1L, TVP23B, DCAF10, ZNF416, ADSS2, LMAN2, RAB1A, MAPKAPK5, DNAJB12, SMARCAL1, KCTD17, TRAK2, PRKCG, C19orf81, ZW10, GTF2I, ESS2, ZNF527, N4BP2L2, PRKRIP1, XPOT, ATP6V0B, ZNF169, ZFP37, GRWD1, NEDD8-MDP1, SLC35E1, RBM41, DNAJB13, STX16, GMPPA, MYORG, WAPL, CIAO3, LRGUK, MGRN1, MCM3, ZNF184, MEX3A, ZNF891, IGSF9, PACC1, ATP13A2, THAP11, POLR1B, MAX, WASF1, SHPK, ZNF530, DCAKD, ERC2, UBE2V1, TTC13, WDR24, COPS7B, TOR2A, NUDCD1, NTAN1, AP5S1, SNRPD3, TIMM21, UFD1, ZNF133, MTG2, NCDN, ZNF773, ASB6, RTEL1, ZKSCAN5, PPP1R12C, PELI1, CHRAC1, CAPN15, CCDC157, CARS1, AURKAIP1, MRPL21, TPX2, ZNF239, SESN2, ZNF862, HTRA2, ZNF780B, VCPIP1, RAB8B, CFAP61, ZFP2, PRDM15, VTI1B, HDAC8, TRIM16, LIG4, HIKESHI, VPS9D1, SPAST, GTSE1, DPYSL5, SETX, RFX1, TXLNG, ZRANB3, MADD, DDX47, SASS6, RAD51B, CEP20, CPSF1, IFT20, ASXL1, PRPF4, VPS45, BORCS8-MEF2B, TMOD3, TMEM129, ZNF33B, FBXW11, NUP205, CEP290, HBP1, ZNF25, PPCDC, ZNF32, CCDC117, KCTD5, RPS3, THG1L, PPP6C, NFKBIB, ERVK3-1, DDA1, EDEM3, RPS6KB2, ABLIM2, AHDC1, OTUD7B, SSR2, CTIF, VAPA, ZNF628, TMEM59, ZNFX1, CHCHD4, TTLL4, CCND3, LMBRD2, RPL41, CDC25A, CCDC150, BORCS7, TRDMT1, MINDY4, NR1D1, MLEC, TMEM245, ZNF304, SGSM3, TMEM41A, IZUMO1, ZFYVE1, POMT2, OSCAR, CHCHD3, PPRC1, PSMD3, POLRMT, TTC33, SGF29, TUBD1, LRPAP1, POLK, WRNIP1, NFATC2IP, RPL13A, COQ10A, HIRIP3, FBXO48, GAPVD1, RBBP9, ZNF599, CNIH4, C8orf76, ITSN1, TAF6, PUS3, AMZ2, STRN, TLE4, GATB, STARD10, PPP1R12B, CSRNP2, RPGRIP1L, KIAA1191, CLEC16A, ERP44, COPE, UFSP2, UBL7, DFFA, AHCYL2, SPEF1, ABI1, TMEM186, MTM1, RALGAPA2, ZNF554, KPNA3, ZNF234, BMS1, SCAMP4, NUTF2, ZNF181, FAM185A, CPOX, ADO, ATF6B, MEPCE, TBC1D8B, ZNF514, CIC, RPL37, MADCAM1, POGLUT2, THAP4, ZNF383, AKAP8, ERG28, RBM38, PSMD2, ZNF324B, SLC35E2B, RAD18, CCDC163, DNAJC12, LAMTOR2, TMEM102, ZNF71, TFEB, KATNAL1, ARL10, DIMT1, ADPRS, MKRN2, FMC1-LUC7L2, FHIT, BIRC5, RBM6, DNAJC28, KBTBD8, SLC25A19, LCORL, PRKN, DCAF17, HAUS6, PTOV1, POLR2J3, YIPF2, FDPS, CMAS, RPL18A, COMMD9, TMEM150A, POLR2E, IPO7, LYSMD1, EIF2S2, SRRM2, UPK2, TRMT10B, HEMK1, SYMPK, GTF2E1, OGFOD1, MORN1, CDCA3, SHMT2, UBR2, IQGAP3, PRPF19, AFG1L, TSNARE1, PPP4R3B, POMGNT2, INPP5B, RBL2, PAF1, TRABD, MTG1, CDK8, ZNF331, POLDIP2, TTBK2, PLEKHA1, BDH2, ERO1B, ISCA1, ZNF736, AGAP1, BET1, AAMP, CYB561D2, ZNF274, PEX26, CALR3, RPAIN, HCFC1R1, SPHK2, ZNF180, GLYR1, CHCHD6, MTR, HACE1, PLPP7, METTL25B, UCKL1, ATP5F1A, UBE3B, POLR1E, TRUB1, ZNF79, GRK5, LRRC45, TMEM242, TRPC4AP, ENTREP3, DGAT1, NEIL1, CBX1, MTRF1, TOR1AIP2, NR6A1, ARID4B, LMAN2L, KPNA2, RANBP10, ZNF221, CALCOCO1, UBA1, MFN2, FYTTD1, ZNF850, ARID5A, ZNF235, SNAPC3, SAMD12, AHCTF1, CAND1, THRAP3, CYREN, TBC1D2B, BACE1, TSC2, NPL, HSCB, KLHL24, PRKD3, TCOF1, RAD51, UBXN4, ZFAND2A, TMEM161A, CYP39A1, RPP30, RNASEH2C, POC1A, XRRA1, WARS1, SLC31A2, SCAF1, ZSWIM8, DLG4, NDUFB10, CD72, ZNF587, SIRT4, ZNF226, AZI2, ZNF513, RNF220, GPT2, TRMT1L, SNX12, LHPP, ZNF404, RAMACL, MCM3AP, UPF3B, ZNF500, COX7C, SAMD13, TPR, ZNF582, EIF1B, CANT1, NUDT13, CDIP1, DPH7, LMNB2, VIPAS39, DYNLT2, MAP2K6, GTF3C5, ZSCAN32, REXO1
Column: pone.0224646.s010.xlsx-S1_Table-Gene1_name
Caption: within +/– 250 bp of an annotated transcription start site (TSS) (Fig 7A and **S1 Table**)  List of ChIP-seq peaks.Table listing the peaks identified in the ChIP-seq experiment (all peaks, and not only TSS-associated peaks). Each peak has been identified with a unique identifier (column A) and categorized as “common”, “F80L absent” or “F80L only” (see text. Column B). The exact peak position is detailed in columns D and E (genomic coordinates of the start and the end of the peak, respectively). The peak scores and counts in the THAP11WT (columns F and H) and THAP11WT (columns G and I) peaks are indicated. Details about the THAP11-associated motifs are indicated: total number of motifs in a region expanding 1000 bp on each side of the peak maximum (column J), genomic coordinates of the start (column K) and end (column L) of the closest motif to the peak center, motif sequence (column M), motif E-value relative to the consensus motif (column N) and the relative position of the motif to the peak (column O). Details of the genes identified under the peaks are listed, together with their RNA-seq data: number of genes having their TSS in a region expanding 250 bp on each side of the peak boundaries (column P), distance of the TSS gene to the peak (columns R, AB, AL and AV), gene strand (columns S, AC, AM and AW), gene type (columns T, AD, AN and AX), normalized gene mRNA levels (log2(RPKM)) in each of the THAP11WT (columns U and V; AE and AF; AO and AP; AY and AZ) and THAP11F80L (columns W and X; AG and AH; AQ and AR; BA and BB) biological replicates, the (log2) THAP11F80L versus THAP11WT fold change and associated adjusted p-value of gene expression values (columns Y and Z; AI and AJ; AS and AT; BC and BD). NA, non-applicable, meaning no such feature (motif of gene) relative to the peak. ND, non-determined, meaning gene not expressed in our dataset.(XLSX)  Click here for additional data file

Genes (241): ZNF283, PDCD6, POM121C, LCMT1, CTDP1, NDUFA3, ZNF10, ZCWPW2, TNFAIP1, RPS26, HSPE1-MOB4, KPNB1, CYB561A3, SH2B1, BRME1, CNPY4, ZNF772, GUCD1, PPME1, ZNF174, FEN1, BRD8, CYB5D2, SLC9D1, UNK, SDHAF2, SSNA1, DFFB, WDTC1, ZNF605, MED29, DNAJA3, FTO, C19orf44, CCDC90B, WRN, MARCHF5, SLC25A27, BBS9, ARSK, BTF3L4, SIPA1L3, MAU2, KIAA1328, ZNF2, SNX17, FAM228B, TARBP2, ETFDH, WDR25, ZNF485, VARS2, NUMA1, GRK4, GID4, TRMT13, SKP2, BIVM, MICOS13, CDCA8, TMTC3, KMT2B, RBL1, NBR1, IPO13, RPLP2, CLDND1, USP5, SH2D6, KCTD10, UQCR10, ARHGAP19, ZFHX2, TRAF7, RPL18, NOP16, DDX25, ZNF567, EMSY, PIERCE2, ALKBH4, PTPN23, PEX14, ZMPSTE24, HAUS1, AHSA1, VMA12, ZNF417, ZNF260, SLX9, ZBTB8B, RSBN1, ALKBH3, CCDC146, PNKD, NTHL1, ARV1, SLC39A3, DNAJC17, GSTZ1, SH2D7, ATP6V1F, ERAL1, ZNF189, TMEM43, ZNF568, LMNA, DDX49, SMIM11, STMN1, CERT1, EXOC3, HMBOX1, USP39, SHPK, CAPN10, TRMT10A, KIAA0319L, ISG20L2, ZNF460, ZDHHC16, SERPINI1, TSNAXIP1, ABHD13, RPS6KB1, ZNF691, SF3A1, CNPY2, ACAD8, MARK4, CREB3, RER1, GTPBP8, FBXL19, ZNF30, RAB1B, ZNF230, ZNF285, SLC24A1, VEZT, SHLD3, ITPR1, PROSER3, PSMA2, DERL1, ATG4B, RAB5C, HSBP1, ZNF229, MAD2L1BP, NMNAT1, NOXA1, FOXA3, TRIP10, ZNF790, HSP90B1, TMEM70, MMACHC, CDC26, SDCCAG8, CDC45, INVS, SPECC1, NDUFV1, ZNF470, ELMOD3, RNMT, PRPF31, WDR46, CFAP95, HSD17B6, YBEY, AGK, RRS1, TMEM147, ODR4, TAF8, THOC6, ATG4A, KLRG1, KLHDC3, SIRT2, TIMM29, SNX1, VRK3, IBA57, SPCS2, CIAO1, POP1, NUP88, CFAP96, IPO11, ZNF585B, SND1, ZFP28, RNF121, RFXANK, ENDOV, CNTD1, EME2, NEDD8, PRORP, ENPP3, PEX3, USP35, ZNF165, SMCR8, PRUNE1, FEM1A, ZSWIM9, SWT1, DERL2, ATP5PO, AUP1, U2AF1L4, C8orf44-SGK3, TMOD2, CHMP4B, USPL1, TCEANC2, RPL26, SMG7, IGHMBP2, ZNF8, SYNJ2BP, PLAA, ZNF566, APLF, ERMARD, ZNF84, TACC3, ZNF222, ZNF302, ENY2, ADAT3, ZNF33B, CDC40, ZNF277, ZNF587B, CDK9, ZNF286A
Column: pone.0224646.s010.xlsx-S1_Table-Gene2_name

Genes (11): MRPL32, TMEM208, TSNAX, COA8, GMPR2, NPRL2, CTNS, TMEM258, ZNF223, ZNF8, PSENEN
Column: pone.0224646.s010.xlsx-S1_Table-Gene3_name

Paper: PMC6944463
